Paper: PMC9311191
Gene lists read by software from the paper's tables and supplementary files (Rummagene). Names were converted to human gene symbols, whatever the organism studied; row order is not kept.

Column: IJC-151-255.nxml--Gene
Caption: Manually curated functional annotation revealed that, among the 16**2**  Antitumoral genes described for the first time to be involved in PCaCGREF1FFAR2SRARPUNC5ATGM3TOX3PGM5‐AS1CRABP2C16orf74P2RX6LGR6MSLNPDE1CACTC1EMX2OSLINC00958IGSF1SYT8CHP2QPRTPON3CA14
Genes (19): ACTC1, CA14, CGREF1, CHP2, CLMB, CRABP2, FFAR2, IGSF1, LGR6, MSLN, P2RX6, PDE1C, PON3, QPRT, SRARP, SYT8, TGM3, TOX3, UNC5A
